Source: Rummagene, which extracts columns of genes from supplementary tables. Genes are given as human symbols even where the study used another organism, and not in the table's order.

Genes (10): CXCR2 CCR2 CCR4 CCR5 CCR1 ACKR2 CCR7 CCL2 CXCR4 ACKR3
Column: fimmu-10-00379.nxml--Unnamed_0
Caption: cancer biology, their possible targeting was evaluated in many preclinical studies and clinical trials (**Table 1**)  Chemokine and chemokine receptor inhibitors in preclinical models and clinical trialsTargetCCR1CCR2CCL2CCR4CCR5CCR7CXCR2CXCR4ACKR2ACKR3

Paper: PMC6414456
